Paper: PMC11830390
Gene lists read by software from the paper's tables and supplementary files (Rummagene). Names were converted to human gene symbols, whatever the organism studied; row order is not kept.

Column: EJI-55-e202451398-s001.xlsx-HC-SUBJECT
Genes (8): HDAC10, HDAC11, HDAC2, HDAC3, HDAC4, HDAC6, HDAC8, HDAC9
